Paper: PMC12860853
Gene lists read by software from the paper's tables and supplementary files (Rummagene). Names were converted to human gene symbols, whatever the organism studied; row order is not kept.

Column: 259_2025_7531_MOESM1_ESM.docx-0-Unnamed_0
Genes (10): C12orf57, C2, C3, C4A, C5, C6, C7, C9, PLAC8, SUPT20H
